Paper: PMC11097994
Gene lists read by software from the paper's tables and supplementary files (Rummagene). Names were converted to human gene symbols, whatever the organism studied; row order is not kept.

Column: scmnmf_support_clean_bbae228.pdf-1-ACOT7
Genes (6): C1QB, CDC20, FANCI, OSTC, SPARC, UGCG

Column: scmnmf_support_clean_bbae228.pdf-1-YBX1
Genes (5): DDOST, GATA2, GP9, HELLS, RRM2

Column: scmnmf_support_clean_bbae228.pdf-1-DEPDC1
Genes (6): CDCA8, CKS1B, FCGR2B, LAMP5, NASP, PAICS

Column: scmnmf_support_clean_bbae228.pdf-1-MYL9
Genes (6): FCGR2B, KIF23, ORC1, PRDX1, RPN2, WARS1
